Paper: PMC7093494
Source: Rummagene, which extracts columns of genes from supplementary tables. Genes are given as human symbols even where the study used another organism, and not in the table's order.

Column: fgene-11-00235.nxml--ceRNA2
Caption: pairs in breast cancer and six validated ceRNA pairs in liver cancer were obtained (**Table 1**)  LA, PCC, and SI values of validated ceRNA pairsENSG00000171862ENSG00000070831ENSG00000135446ENSG00000026508ENSG00000038427ENSG00000139687ENSG00000168036ENSG00000150593ENSG00000057663ENSG00000148516ENSG00000168615
Genes (11): CDC42 PTEN RB1 CDK4 ATG5 CD44 ADAM9 CTNNB1 PDCD4 VCAN ZEB1
